Gene lists read by software from the paper's tables and supplementary files (Rummagene). Names were converted to human gene symbols, whatever the organism studied; row order is not kept.

Genes (6): CYP7A1, CYP7B1, CYP11A1, CH25H, CYP27A1, CYP46A1
Column: v1.xml-Table_1-Gene_name

Paper: PMC4363286
